Paper: PMC11220028 (part 1 of 2)
Gene lists read by software from the paper's tables and supplementary files (Rummagene). Names were converted to human gene symbols, whatever the organism studied; row order is not kept.

Column: 41419_2024_6860_MOESM5_ESM.xlsx-Table_S3-Unnamed_0
Genes (1218): CALM3 ERF HYAL3 PLLP TMEM154 KDM2B PRR5-ARHGAP8 NSFL1C MMP13 PKMYT1 KLHL42 NFKBIB ZNF468 DPPA2 EPHX4 SLC19A2 MARCKS CDKN2D GDA CEBPD ANKRD18B HYCC2 RIF1 SNUPN ZBED8 CBX2 UPRT HAUS8 KIAA1958 PDP2 LRRC58 ZFP1 HABP4 AHNAK SLC44A1 FAM174C PCNX3 DYNC2I2 DNAJB14 CEL TMEM79 UST TMCC1 CFAP418 ATPAF1 TPMT FAM135A HEATR5B PADI1 NR1H2 HMGA2 ARHGDIA CCDC137 RBM12B ATP13A3 SFN TMEM64 EEIG2 C1QTNF6 KDM5B SLC66A2 PMVK EMB RPL41 TRAF2 ATP6V1A NHSL3 MUC16 FRAT2 USF3 CAMK2N2 TFAP4 AFF1 FOXO1 ARHGAP11A CTF1 CTDNEP1 TUBB6 WBP4 ANXA6 BMPR2 HARS1 ANKRD61 PGM2 INPP4A CIAO2B TCF19 SH2B3 APRT ZMAT5 C2orf76 MRPL34 ONECUT2 NPY4R CHD9 RNF217 PDSS2 ABHD2 DST TWSG1 KIF23 DMRTA2 ZKSCAN8 NFKBIZ HNRNPM VASP HIPK3 MTNAP1 SCAF1 LIFR PLCXD2 DYRK1A CERS2 EMC6 VPS13A C18orf54 FBXO25 NR4A1 MARCHF5 FZD4 NOLC1 BAHCC1 MYO6 SPATC1L TNKS2 GANAB SPHK2 HFE TSR2 CLDN23 PIK3CB DPP8 MLLT1 ZNF213 GLP2R UBE2W MRPS34 LOC124902694 TIPIN KLHL24 PRRT1 MAN2A2 IL1RAP DLX3 TXNRD1 UBTD2 RRBP1 ZCCHC3 FNDC10 LRRC45 CDC42SE1 BBX FIGN CCDC9 PHF5A ZNF524 ZDHHC21 FIG4 HIC2 C11orf71 MED23 RBM38 ACSL1 SPINDOC WDFY1 NFAT5 DAB2 AKR1C2 HOOK3 MBD6 PDLIM5 RNF169 PDCL3 NUS1 ADGRG6 STX11 ILK RNF6 DHX37 GRIN2D PHC3 PADI4 CASP3 RABL6 ATPSCKMT PITX1 PAFAH1B2 PRMT6 SHLD2 LBHD1 TRPV4 CDKN1A KAT6A FKBP8 OPHN1 LNPEP BIVM-ERCC5 MAP9 POLR2C FZD8 IL10RB TRIR RPL26L1 FAM32A CLN8 CLTA RHPN1 IGFN1 DRAP1 TBL1X SOS1 DMXL2 ARPC1A ZDHHC2 TRUB1 CREBL2 RHOB PGLS PARP8 GAS2L3 SLC36A1 CA2 FOSL2 PIKFYVE IPO7 SLC2A13 MAP7D1 TPM4 YJEFN3 NEK3 CNTNAP1 RAD51D TVP23C-CDRT4 CCDC88A CENPM DAPK3 UBE2O CGN PDPR TP53INP2 JRK RBMS2 PPP1R15A NUMA1 E2F1 ZBTB38 SHPRH PPP1R12A MED21 SAPCD1 TOR4A IRAK4 CPLANE1 TANC2 UBE2L6 ZYG11B TRAPPC5 ZNF148 B3GNT3 ENSA LMNB2 IFIH1 IQGAP1 LYST DUSP10 UNC45A ZNF761 PHTF1 TGFBR3 MEX3D LRRC1 AVL9 TRIOBP SLC25A1 PAPLN LONP1 GLI4 MID2 ZBTB37 ENTREP3 MCRIP1 H2AC25 ATP5MC2 HENMT1 FANCB GOLIM4 SMIM10 CAPRIN2 RLIM NOTCH2 SNX10 AP3S1 WIPI2 RPL36A-HNRNPH2 BICRA KICS2 HACE1 MMP15 TCOF1 FZD3 ATP7B EVI5 TNFAIP2 ENAH CASP7 SH3GL1 IER5L PRR5 STIMATE C2CD4C MYD88 SCRIB ARRB1 AIDA NCF2 ZNF699 ZBTB35 PFN2 SPRING1 FAM3C NEURL1B ZDHHC16 CDV3 IFT27 NEDD8 ZNF484 BRF2 EMP1 ITGA2 SMARCA4 CT83 A2M IL6ST TMEM171 CCDC51 SPATA24 ZNF322 ZNF205 SLC10A3 H1-2 CHM SUCLG2 WDR27 ZNF845 POLR2E GPRIN1 CEP295 TNFSF9 XPO4 SCG2 IFNAR2 ADGRE2 ZNF529 CENPQ TMSB10 PARD6B HAPSTR1 BIRC3 LPAR5 NECAP2 NCEH1 ARL6IP1 BCL7B HOXC10 TLCD4 CAVIN1 ARHGAP29 NSF TGIF2-RAB5IF SF3B2 ADRB2 ANKRD13B FGFR3 PRKAR2B ASPM BIRC6 NPB INHBB DMTN C1orf56 TXNDC5 ZBTB9 SFXN5 ATG13 STS CLTB HCFC2 NAPG SLC12A2 NACC2 NCOA3 STRADB RNASEH2A ARRB2 NUFIP2 GNE DENR MANBA FMNL1 RASSF8 FHL2 MTUS1 MMP1 INPP4B ZFP36L2 BRCA2 NF1 CASZ1 SUPT16H FBXL14 NUBPL WNK1 JCAD SCX KRT17 HERPUD1 MRPL27 UQCC3 IPMK TMEM107 SPOPL OGDHL ADA ANKRD52 HIRIP3 BEX3 ITPA PTPRG AFF4 PPP1R9B DDAH2 THSD1 ZNF614 TP53I11 PSMC4 MYH9 ELOVL7 NDUFS2 HDAC1 HDGFL3 RPL22L1 IRAK1BP1 DMXL1 TMED7 PTCH1 PIK3C2B ZMYND11 ERN1 MIDN FGFR1OP2 MOB1B CDT1 SLFN5 KIF1C DKK1 LCA5 PTMS SF3A2 EPB41L5 P2RY6 NOL12 AREG MAFG IFIT2 PTPA PTP4A3 SLC12A8 TFF1 CEP192 PSKH1 CASD1 OTUD1 MTPN PELI1 C1GALT1 KDM7A DMBT1 HSPB1 DOCK5 PODXL2 SAC3D1 ARHGAP5 COL12A1 YIPF2 AK1 STK38L PPL MBNL2 PCED1B SLC30A7 ELOA CAPZA2 KLHL11 SMARCAD1 MUS81 TRIP4 H2BC4 OSBPL8 TRIM47 PKP3 PCGF6 GALNT7 BRWD1 GTF3A ZNF440 RRAS MRPL24 APOC1 SGMS2 DDI2 RAPGEFL1 STARD4 COG2 ZNF543 ZBTB41 CCDC124 ZBTB34 SLC26A2 SNCG KIF27 TMEM106B NFE2 H1-4 NDUFB3 CANT1 PAFAH1B3 ACAT1 HOXC6 BLTP1 FAM91A1 RNF185 TEX261 GON7 RP2 HIF1A ARID2 ASPNAT TSSC4 SPOCK2 STAM2 POLR3F E2F5 ADM5 RIMOC1 CLOCK RAB43 RANBP3 MDN1 GTF3C4 STK40 AGO1 H2AJ PPP1R3G DENND11 TMEM9B NDUFS6 PRR22 LIMK1 LAMA5 GLE1 EPAS1 MKNK2 BMAL2 PPARGC1B FKTN CNPY4 ALCAM RTN4RL1 ZNF292 CAPZA1 KLK6 H2BC5 EEF1A2 ZC2HC1A RNF141 TSPAN5 SKA2 MEF2A OGFR FDPS ENPP1 PSMD4 FYTTD1 ELOVL4 ZNF219 SOX4 AP4E1 PPM1L GRB2 YPEL5 ZNF134 STYX TMED9 FKBP3 TMED5 PHYHIP ERO1B GJA3 MYO9A PPDPF NDUFA7 UBN2 POLD3 KLF6 ARHGEF12 TBCK ZBTB7A PYCR3 RAB13 ERCC5 CALR KMT5C SORL1 NNT CD82 VPS13C DOCK9 ANKRD46 SLC4A11 ZDBF2 HUWE1 TRIM2 PRSS56 CRELD2 SLC22A15 SCAND1 CEP164 DOP1B EIF5A2 MED1 ZNF664 PLA2G4A RASAL2 ZNF513 DNAJA1 NDUFB10 DNAJB9 FMC1 H2AX DEMA1 SACS BICD2 CRCP PGM2L1 RCC2 SART1 BCAS4 ZBTB12 POLK POLR2K EBP EYA4 RAD54L2 PTER ZNF283 EPG5 SOS2 UBE2K NBPF14 CEP120 ULBP3 CHST14 SAP30 P4HB LYSET VGLL4 KLHL30 PUDP ZBTB10 CSK FERMT1 PLS1 C19orf12 CEP97 RAPGEF2 ZDHHC18 DCAF6 IDS UQCRHL CYP1B1 CDK16 PBDC1 GXYLT1 SLC30A6 SDC1 WBP11 TBC1D10B LYSMD2 LRRC8C GLCCI1 SGMS1 FNBP1 YOD1 PIR YTHDF3 SAMD8 KDM2A ITGA6 GATAD2A MFSD2A RALGAPA1 U2AF1 VAMP4 MAIP1 PANX2 DCP2 SCAI PRTG FBXO48 CD47 KIF9 SAMD9 SPRY4 UBC BIRC2 CALHM3 RPUSD1 MAP3K20 IKZF5 MCRIP2 ZW10 H2BC11 FBXO2 PLAU ARID3A NUDC ITSN2 RCC1L JAK2 COTL1 IFIT3 PHLDA2 NUMB HTATIP2 GPCPD1 ZCCHC4 SCML1 TMEM190 SLC6A8 MAD2L1 PPP1R14B UNC5B HOXC13 UBAC1 CEP350 MOB1A SPC24 CABLES2 CTSB TTC5 TSPAN3 ECI1 PACC1 POLDIP3 MAFA RNMT C5orf22 MFSD11 RBM15B RPL23A EEF1G RAC3 FAM120B GPC2 SUGP1 XRN1 BMP2K SEPTIN7 C21orf91 ATOSA ZNF670 PGBD5 BRSK2 MEST PTAR1 YWHAQ MAP3K10 CEP44 H2BC21 RHEBL1 ANKRD18A SUPT3H NACC1 PLPP2 CAB39 ZNF227 GDI1 KRT13 TCF3 MYC IGFBP3 QKI TMED2 MNX1 LRP12 RALGAPA2 KLF9 PAF1 TM4SF1 KEAP1 SEC11C LIG4 SETD7 APOOL ARFGEF2 UCP2 DENND10 TRIB3 SLC27A2 APOL2 KPNA3 MED22 TAF15 SWSAP1 ZNF460 G3BP2 GNB2 ARL2BP MESD UPK3BL1 CHRND ZNF35 CPD FNDC3B TNRC6A RAD18 PEX6 MRPL10 GNPDA1 R3HDM1 SPAG1 ITPRID2 SOCS4 FHIP2A JAZF1 TDG RPP21 KLF12 RNF125 MIB1 PPAN-P2RY11 ATR URGCP SECISBP2L SLC25A46 AMH ZMYM1 SMG1 RSAD1 PAGR1 SIX4 TLR6 NCLN AURKB GPAA1 AHSA1 EML1 R3HCC1 C17orf67 NDUFA1 SLC35D1 PFKL AAK1 DGKH ZNF672 HPSE DLL1 DIP2B RPGRIP1L REV3L PIK3C2A MIGA1 ZSWIM9 MARS2 TWNK CD59 AMOTL2 GPATCH3 WDFY3 NFKBIL1 HSPA1L ZFYVE21 ZNF12 SSU72 TRAPPC8 NHLRC2 AP1S1 ATP11C SACK1B SLX1A EFR3A TOGARAM1 PPARGC1A TGFBR3L CAPN5 VEZF1 LEPROTL1 TMEM263 SCAMP1 ABCG1 BST2 HNRNPR RAVER2 FADS1 GPR137B RTN3 ECE1 APOL6 GADD45GIP1 RAC1 MIER3 SOX12 ANXA9 KLHL28 IRX3 NPTXR ME1 SERF2 TLE5 MYEOV SLC7A6 SYDE2 AP5M1 ATP6V1C1 IRX4 SLC16A13 POLR2L C9orf78 RAPGEF1 SF3A3 CTU1 PRNP NKIRAS2 DOCK11 CXCL2 ZBTB21 NFE2L1 SLC27A4 DNAL4 COL17A1 TAPT1 PSMC3 EPN1 KRT6A AMIGO1 ARNT2 RHOV STK26 CDC14A ZC3H12C BRK1 PPIP5K2 PPP1R13L ENTPD7 DDX60 TMEM238 FOXP4 H2BC12L BLVRB AP1M2 SLC2A4RG EIF3B EMC4 SNORC GLI2 SETD5 RSPH3 CCDC107 FZD6 ZNF512B PPP2R1B GOLGA2 ZBTB4 PXK KIF2A ZNF710 RPL11 ADGRB2 PDXP GSN ADGRA2 RDH10 KLF2 CBS RTL8A APLN TESK1 RBM8A MAZ RETREG2 DNAJC16 STXBP1 CCNC NATD1 RPL39 ZNF184 ZMAT3 SDE2 PRDX4 THSD4 CCSAP KRT16 MRTFB NOSIP ZC3H11B CRACD SLC16A7 TMUB1 CEP20 LIMS1 ARL5B SEM1 TACC3 ANXA3 PPT2 NUDCD3 PLA2G15 IRAK1 MTLN APLP1 PRR11 SLC7A11 TRAPPC4 ASAP1 RHBDL1 PPP6R1 TMED7-TICAM2 RPL17-C18orf32 SOCS5 ZNF275 PHF1 BCL7C RABEP2 HMGB2 TOP1MT KMT5A FAM234B DDX54 HSPE1-MOB4 MAD1L1 BTBD7 AMIGO3 MED11 NAV1 PTBP1 FITM2 PTBP2 PPP2R5D NCR3LG1 GYS1 TRANK1 ACTL8 RPS6KA4 NBEA RICTOR GCHFR BRWD3 SLC6A6 PDF UBE2Q1 NCOA7 WNT11 PSMC5 PREPL FAM78A MATN3 NCKAP1 TCTN3 CNNM2 HYPK ZNF616 ADGRA3 IRF2BP1 WDR6 TMEM121 PTPRB FHIP1A PITHD1 XRCC1 CENPO FAM43A LSM7 SGTB IGFBP7 SLAIN2 ADAM15 ZNF550 SIAH2 RAB11FIP2 SENP2 EIF3F DUSP22 AP2A1 PLEKHB2 MXD1 AKAP12 FAS MACF1 LTN1 SMARCE1 NANP MVD HERC5 SLC36A4 EFNA2 CXCL16 NES SH3BP5L PTPN14 AQP1 BIRC5 ACER2 SORT1 ATAD3A VPS4A ELFN2 SLITRK6 RC3H2 UNKL ISY1 PRELID2 SLC35B4 PPP2R3A MMP12 RFX5 ARL4D H2BC12 RGS19 CLASP2 ATL2 HSDL2 ZNF865 SLC44A5 DBF4 NIPAL1 TAOK1 PLEKHA2 PERP GDF15 SCML2 NELFB ELF2 RASL11A UHMK1 TBC1D5 NMU CDK9 MXD3 COX20 KRT14 PTPN13 POLR2D FBXL4 MBTPS2 ZNF510 ZNF14 POLR3H TRABD2A AFAP1L1 ACO2 ZNF358 ZNF7 TJP3 TEP1 CILK1 RAD23A SPANXB1 HIPK2 DYNC2H1 HDGFL2 ASCC2 CCDC24 RPE65 PPP1R2 TMTC4 MRFAP1L1 ROCK2 GNPTAB PYM1 JADE2 CRYBG3 HOMER3 OSBPL5 LMBR1 MOB3B CHD2 FKRP PRSS53 TCF12 ISCA1 JOSD2 ARL15 COQ7 VPS53 OASL STX6 CASTOR2 RMND5A TMF1 SASH1 UEVLD MDM4 AKR1C1 ZC3HAV1 RPS28 TBC1D3E S100A16 ARF1 RTKN2 ARC KIF3A SZRD1 CBLL1 FAM169A PIK3CA TBC1D9 LMTK3 ICMT

Column: 41419_2024_6860_MOESM5_ESM.xlsx-Table_S3-Unnamed_1
Genes (1218): CNNM2 PTBP1 NHLRC2 CT83 SPATA24 BCL7C POLR2D ROCK2 FAM78A AVL9 SOX12 MYD88 MIER3 EMP1 ZNF148 RAC3 SLC19A2 ZDHHC18 PITHD1 ELFN2 CEP192 KLHL42 RIF1 MANBA GRB2 BICRA MT-ATP6 EMC6 H2BC12L GOLIM4 HDGFL2 SLC36A4 H2AJ KAT6A ANKRD18A PTCH1 LONP1 RSAD1 LYSMD2 TAPT1 PPM1L NCOA3 MAD2L1 TMEM171 MEF2A UBE2L6 HYCC2 KICS2 VPS53 ZNF440 MIDN STAM2 CALR SF3A2 FNDC10 ARFGEF2 LPAR5 TBC1D3E OASL DHX37 NDUFB3 DPP8 LMTK3 TVP23C-CDRT4 GYS1 ZNF529 NPTXR DAPK3 RTN4RL1 ARF1 ZNF513 SOS1 UPK3BL1 TESK1 STX11 CLTB APLP1 PIK3C2B TM4SF1 CTF1 ATPAF1 MLLT1 TMEM9B NUDC GXYLT1 GTF3A ARHGDIA SMARCE1 GCHFR SMARCA4 SSU72 CAPN5 CEP295 GSN PPP1R2 HIRIP3 SLC27A2 HIF1A RBM38 BST2 IRAK4 ZFYVE21 SLC66A2 ZNF283 ADA BAHCC1 TWSG1 TMEM107 INHBB PPP2R1B CRACD MRPL27 SH2B3 RNF185 NPB RDH10 ZBTB41 UPRT PTMS NBEA PARP8 PRTG TRABD2A RPL26L1 C18orf54 HENMT1 FGFR1OP2 ACER2 ELOA MYEOV SENP2 TMTC4 ZYG11B ASCC2 MARS2 DYNC2H1 CEP20 KLF9 BRSK2 SLC35B4 MKNK2 IKZF5 ZBTB34 GPCPD1 TAOK1 PDPR HABP4 SUPT3H KLHL24 E2F5 AKAP12 SCAI HOXC10 SASH1 SNX10 RAD23A ZNF7 NOTCH2 SCG2 EPN1 KLF6 CEL FAM3C RNF6 OGFR STK38L FGFR3 NSFL1C LNPEP PFKL TSPAN5 GTF3C4 CASZ1 EIF3F ZNF510 AP1S1 TPM4 ZNF484 SACS AP2A1 NBL1 MEX3D C5orf22 ATL2 ZW10 SCML2 IQGAP1 MTNAP1 SLC26A2 FBXO25 PRELID2 RC3H2 OPHN1 AHSA1 RFX5 TRPV4 LYSET CLTA TNFSF9 KLHL28 CALHM3 NAPG IRAK1BP1 ARRB1 MNX1 RETREG2 GPC2 GPRIN1 STK40 CHST14 SKA2 CXCL2 XPO4 COL12A1 GRIN2D OSBPL5 PCGF6 APLN STXBP1 ZBED8 CGN STIMATE NKIRAS2 PRNP KRT6A NCF2 RHOB PRMT6 TMEM238 SLC30A7 IFT27 ISCA1 ULBP3 AMH ZDHHC16 LAMA5 E2F1 FOXO1 ADGRG6 KMT5C RAB43 TRAF2 EFR3A SORL1 GANAB SYDE2 AAK1 CD82 ELOVL4 RALGAPA2 MTLN H2BC11 SZRD1 EIF3B PSKH1 WDFY3 MESD NAV1 COTL1 PARD6B ITGA2 NANP GLCCI1 STRADB RPL36A-HNRNPH2 UBTD2 PANX2 AMIGO3 RTL8A NCEH1 ZNF845 RAD18 MRPL10 RBM15B KLK6 RAD51D GPR137B ADGRE2 TSPAN3 VPS13A ZBTB12 CCNC ZFP1 GDA NOLC1 MAFG TLR6 ZNF614 PLPP2 MMP12 TMED2 GON7 VEZF1 SMG1 BTBD7 THSD4 BLTP1 TGFBR3L ZNF213 IPMK UQCC3 MIB1 RASAL2 ADGRA2 DNAL4 SAMD9 PSMC5 SGMS2 SNCG DMRTA2 BIVM-ERCC5 ZNF550 ANXA9 CLDN23 CCDC9 DENND11 HERPUD1 CBX2 SUCLG2 SPINDOC MYO6 ATP7B ASAP1 ARHGAP11A MACF1 ZDBF2 LIG4 TMEM154 WBP11 CD59 MYC WNK1 ACO2 LIFR FAM120B FAM43A C19orf12 CDV3 SLAIN2 HSPE1-MOB4 RAB13 ZMYND11 P2RY6 PAF1 BIRC5 SLC12A2 SMARCAD1 STARD4 FAM135A CBLL1 SF3A3 DCAF6 TMED7-TICAM2 FZD4 PKP3 RPL17-C18orf32 APOL6 ZCCHC4 EBP ADRB2 PYM1 MOB1B DOCK5 CDK9 PODXL2 AMOTL2 RPL41 TGFBR3 SIX4 APOOL IPO7 SAPCD1 SFXN5 INPP4B TUBB6 TMED9 ZBTB38 ZC3HAV1 ZBTB9 ZMAT5 JADE2 RNF125 TWNK ZNF865 GJA3 ARID2 DYRK1A BIRC3 EFNA2 ZNF468 RNF217 SAP30 PLS1 YPEL5 PPP1R14B PLEKHA2 YJEFN3 ENAH RRBP1 YOD1 ALCAM MID2 HIC2 COG2 AQP1 H2AC19 PERP CRYBG3 RANBP3 ABCG1 UBE2K TMEM64 POLDIP3 RPE65 EMC4 IFIT3 MCRIP2 PAGR1 KIF9 EPB41L5 ZC3H12C ITPRID2 SPAG1 GALNT7 CENPM YIPF2 AP4E1 PGM2L1 MVD LIMS1 DENND10 IRX4 ASPNAT FHL2 RPS6KA4 GATAD2A MRTFB ARL5B ARRB2 C21orf91 NDUFA7 DUSP10 PFN2 PKMYT1 EIF5A2 AFF4 TBC1D10B FBXL4 SLC4A11 CASP7 ACSL1 DCP2 ZBTB21 UNKL PPP6R1 POLR3F SLC27A4 C2CD4C LRP12 SH3GL1 TMEM106B KIF3A KIF23 HPSE SOS2 ZNF322 KPNA3 TBC1D5 CEP97 TCOF1 PPARGC1A PPAN-P2RY11 PRDX4 MRPL34 SETD7 DRAP1 TXNRD1 SLC6A8 RAC1 ITSN2 EMB CCSAP ELOVL7 SLC30A6 ANKRD52 VASP RBMS2 DUSP22 TP53I11 SGMS1 TMF1 NCLN ATOSA CEP350 HERC5 SDE2 TBC1D9 TRIM2 KRT13 NHSL3 SLC16A7 LRRC45 NDUFS2 TRIM47 FZD3 MUC16 HYAL3 PTPRG ATP6V1A ADAM15 IDS ECE1 DNAJC16 G3BP2 HIPK2 AP1M2 ECI1 PDCL3 PHLDA2 ERF PSMC4 PADI4 MOB1A ZNF227 APOL2 NFKBIB HFE NCKAP1 ENPP1 TANC2 PPP1R15A MRFAP1L1 MFSD2A CERS2 FAM234B C17orf67 JRK TMEM79 PLA2G15 CPLANE1 ZMAT3 ANKRD46 IGFBP3 ZNF275 AURKB TRIB3 NES PPP1R9B NCOA7 TBL1X UBE2Q1 TRIR QKI PTP4A3 ZNF710 ATAD3A PIK3CA FKBP3 AHNAK CCDC88A ARHGAP5 TRANK1 CDK16 GNB2 PIK3C2A UQCRHL SCAF1 BIRC6 SPATC1L GNPDA1 RPL11 CENPO CEP164 DMXL1 AFAP1L1 TOR4A SPOCK2 UBE2O PADI1 RPUSD1 EPG5 PCED1B CNPY4 MXD3 FBXL14 ATPSCKMT ARL15 AMIGO1 MFSD11 PPP1R3G MUS81 MTUS1 PTPA DDX54 SLC7A11 ATP5MC2 HARS1 RGS19 PCNX3 TRAPPC8 ATP11C EPHX4 TMED7 DYNC2I2 VAMP4 PYCR3 CTDNEP1 SUGP1 XRN1 NNT ZNF12 R3HDM1 SOX4 PRRT1 CASD1 ZSWIM9 RNMT MAP7D1 ZNF134 RAPGEF1 GNE FRAT2 GAS2L3 CEBPD MDN1 ZNF460 DIP2B CDKN1A KIAA1958 NCR3LG1 NEDD8 LCA5 CALM3 VGLL4 MYO9A HOXC6 VPS13C DMBT1 CCDC137 DLL1 PTPN13 NMU MED22 PAFAH1B2 BRF2 ARNT2 MED1 CABLES2 HOMER3 RHBDL1 PPIP5K2 POLR2E FIG4 SPOPL KDM7A UHMK1 NDUFA1 H2AC18 HSPA1L ME1 GLE1 HEATR5B SPANXB1 CHD2 PPARGC1B CENPQ NOL12 AP5M1 DNAJA1 PACC1 PLLP BCAS4 TRAPPC4 PHF1 AGO1 MED21 TGIF2-RAB5IF BICD2 WIPI2 MED11 DENR SAC3D1 SLC22A15 IL1RAP ERN1 PIKFYVE ARL4D PTBP2 CLN8 RPL23A PPP2R5D POLR2L UNC5B JCAD NATD1 JAK2 NUMB SOCS5 KIF1C FAM91A1 PGLS CCDC51 EPAS1 PUDP TXNDC5 SCAMP1 PIK3CB BMPR2 ITGA6 NF1 FKRP SPRING1 H1-4 PPL ERCC5 CREBL2 SWSAP1 DPPA2 TBCK BRK1 IGFN1 RAVER2 CASP3 CFAP418 OGDHL ELF2 RABEP2 CA2 TIPIN SLC25A46 RPL22L1 PITX1 SDC1 LMBR1 SORT1 GOLGA2 HAPSTR1 RPGRIP1L ZNF699 UEVLD RCC2 RMND5A ATP13A3 U2AF1 LIMK1 UBN2 DDI2 KIF27 SPRY4 CAB39 NUMA1 PLAU ERO1B POLR3H MAP9 B3GNT3 FDPS HAUS8 MIGA1 SLC44A5 PTER PHF5A SCRIB RRAS NBPF14 BIRC2 TFAP4 SLC35D1 HSDL2 DMXL2 PLCXD2 HOOK3 PHYHIP DKK1 FZD8 AFF1 RICTOR MYH9 UBAC1 ZC3H11B KMT5A RSPH3 TDG MCRIP1 UCP2 STX6 RABL6 COQ7 GNPTAB SLC44A1 CDC14A HMGB2 HTATIP2 URGCP FOXP4 ATG13 SPHK2 WDR6 TEX261 RASSF8 WNT11 ENSA CAMK2N2 JAZF1 HACE1 RIMOC1 TPMT SUPT16H RASL11A H2BC21 TOP1MT HDGFL3 ARHGEF12 FKBP8 FANCB DOP1B RALGAPA1 P4HB ZBTB4 SLFN5 NEURL1B PRSS53 ONECUT2 MMP13 ZNF616 ZFP36L2 FNBP1 SLC25A1 RAPGEFL1 KDM2B CAPRIN2 SLC16A13 ATR DDAH2 NFE2 GDI1 SLC2A13 IRX3 IGFBP7 BRCA2 KEAP1 GLI4 SGTB PSMD4 ADM5 HCFC2 MEST CCDC124 THSD1 STK26 DDX60 RTKN2 PTPRB NUFIP2 RPL39 KLF2 PGBD5 CBS NDUFS6 ANKRD13B MRPL24 JOSD2 BMAL2 KRT17 GDF15 EEF1A2 TFF1 CTSB CANT1 FKTN AREG HNRNPR IL10RB ZNF219 NDUFB10 PAPLN ZNF358 RCC1L PHTF1 ZNF292 LTN1 SOCS4 ITPA TCF19 HSPB1 FADS1 ARID3A NACC1 ACAT1 KDM2A MXD1 BBX FHIP2A CDC42SE1 LYST CAVIN1 CLASP2 BRWD1 ZKSCAN8 SNUPN IRAK1 CHRND CHM ZNF184 TMUB1 AKR1C2 C9orf78 TP53INP2 KLHL11 STYX PRR5-ARHGAP8 CHD9 DNAJB9 APRT DEMA1 ZDHHC2 CDT1 MAD1L1 NSF SART1 NFKBIL1 PBDC1 BMP2K TRIOBP CILK1 PDSS2 MATN3 LSM7 RPP21 SACK1B MDM4 ZNF672 ANXA6 PDLIM5 RAPGEF2 SH3BP5L ADGRB2 WDR27 TTC5 MAIP1 CTU1 PPT2 NR4A1 SLC12A8 PRR5 IL6ST CDKN2D MMP1 MBNL2 CEP44 SPC24 PMVK FOSL2 PLA2G4A ENTPD7 NUBPL MBD6 C1QTNF6 DNAJB14 NR1H2 RP2 EYA4 AK1 FIGN HDAC1 ZBTB35 NFAT5 MAZ LEPROTL1 ZNF512B H2BC5 HUWE1 SETD5 PHC3 ZDHHC21 PEX6 COL17A1 IFIH1 ZNF524 TMEM263 NUS1 MAP3K10 TAF15 PPP1R12A ANKRD18B CASTOR2 VPS4A NEK3 SLC7A6 WDFY1 NECAP2 CSK TCF12 ZMYM1 ZBTB37 ZNF205 PTPN14 ABHD2 SEC11C PIR GPATCH3 ATP6V1C1 HOXC13 ARHGAP29 HMGA2 AIDA FERMT1 PXK MBTPS2 TMEM121 LBHD1 POLK GLP2R DOCK11 CAPZA1 C2orf76 EVI5 DGKH HNRNPM ISY1 H2BC12 SCAND1 RTN3 ZBTB7A XRCC1 MOB3B GADD45GIP1 WBP4 DBF4 TJP3 CIAO2B CRCP ZNF543 RHOV ASPM TRAPPC5 FAM174C RNF141 KIF2A TMEM190 PGM2 CEP120 KLF12 LRRC1 SERF2 CCDC24 PLEKHB2 TEP1 PRSS56 TRIP4 SFN DST PDXP CNTNAP1 ZNF35 TLCD4 MAN2A2 UBE2W TMCC1 ICMT RAB11FIP2 TRUB1 FMC1 OTUD1 FYTTD1 PRR22 COX20 CD47 SCX SNORC HIPK3 LMNB2 ZNF761 AKR1C1 REV3L ANXA3 FMNL1 SLC10A3 TNFAIP2 C1GALT1 C1orf56 RPS28 SMIM10 NPY4R NIPAL1 IRF2BP1 FBXO48 A2M ADGRA3 SLC6A6 RNF169 ARL2BP PELI1 MARCKS SLC2A4RG PPP1R13L ZCCHC3 EEIG2 ENTREP3 NELFB CRELD2 POLR2C PPDPF CXCL16 H2AX CLOCK NUDCD3 PPP2R3A TCF3 DMTN TLE5 DOCK9 UNC45A GLI2 TNKS2 BEX3 FITM2 ZC2HC1A PRR11 APOC1 KLHL30 MMP15 NFE2L1 LRRC58 SAMD8 TSR2 BLVRB BCL7B USF3 RAD54L2 ZBTB10 KDM5B CYP1B1 IFIT2 PREPL DAB2 S100A16 RBM12B INPP4A UBC ZNF664 TSSC4 PTAR1 SHLD2 NOSIP SLX1A EEF1G LRRC8C FAM169A PAFAH1B3 KRT16 ARL6IP1 KRT14 STS H1-2 BRWD3 ACTL8 RLIM FBXO2 IFNAR2 TMSB10 SLITRK6 AP3S1 RBM8A FHIP1A EML1 HYPK PDF POLD3 TCTN3 TACC3 H2AC25 YTHDF3 NFKBIZ PSMC3 CAPZA2 ZNF14 TMED5 FAM32A TOGARAM1 ZNF670 MTPN SF3B2 MAP3K20 FNDC3B RHPN1 SECISBP2L RHEBL1 SEM1 RNASEH2A UST FZD6 C11orf71 POLR2K PDP2 FAS TNRC6A NACC2 ARC IER5L ARPC1A SHPRH SIAH2 MAFA R3HCC1 ILK YWHAQ CCDC107 MED23 SCML1 ANKRD61 OSBPL8 MRPS34 PRKAR2B SLC36A1 CPD DLX3 GPAA1
